Paper: PMC11358539
Source: Rummagene, which extracts columns of genes from supplementary tables. Genes are given as human symbols even where the study used another organism, and not in the table's order.

Column: 41598_2024_Article_70629.nxml-Table_3-Gene_symbol
Genes (65): ADAMTS4, ALOX5AP, AQP9, BCL2A1, C1QB, C1orf162, C3AR1, C5AR1, CCL18, CCL2, CCR1, CD14, CD300A, CD83, CDKN2C, CORO1A, CTSS, CXCR4, CYTIP, DOCK2, EGR2, ELOVL6, FASN, FCER1G, FCGR2A, FGFBP2, FGR, FOLR2, FPR1, FPR3, GPR183, GPR65, HCK, HCLS1, IL6, ITGAM, JAML, LCP2, LILRB2, LYVE1, MNDA, MS4A4A, MYO1F, NCF2, NCF4, PIK3CG, PTGDS, PTPN6, RARRES1, RASSF2, RGS1, RGS2, SELPLG, SGK1, SLC7A10, SLCO2B1, SMAP2, TF, TFRC, THBS1, TLR1, TLR8, TNFAIP3, TYROBP, VSIG4

Column: 41598_2024_Article_70629.nxml-Table_7-Gene_symbol
Genes (8): CCL2, CXCR4, EGR2, FPR1, IL6, RGS2, SELPLG, THBS1

Column: 41598_2024_70629_MOESM1_ESM.docx-0-Gene_symbol
Genes (158): ACOT4, ACOX1, ADAMTS1, ADRB2, ALCAM, ALG9, ALOX5, ANGPTL8, ANKDD1A, APOBEC3A, APOE, ARL4C, BBLN, BCHE, BCL3, BHLHE40, BTG2, C11orf96, CCL2, CCL8, CCN1, CCND1, CCNL1, CD248, CD55, CD69, CDK1, CDKN1A, CEBPD, CETP, CH25H, CHP1, CIRBP, CMTM2, COL5A3, CRHBP, CSN1S1, CSRNP1, CTSB, CXCL2, CXCL8, CXCR1, CXCR2, CXCR4, DCSTAMP, DDB2, DGAT2, DHRS11, DLL1, DNASE1L3, DSP, DUSP1, DUSP4, EDN1, EGFL6, EGR1, EGR2, EGR3, EIF4A2, ELOVL6, EPB41L1, ETV6, FCGBP, FMO1, FMO3, FOS, FOSB, FPR1, GADD45B, GGH, GNG11, GPC6, GPLD1, HBEGF, HIF3A, IER2, IL1RN, IL6, IRF8, JUN, JUNB, KCNJ2, KLF2, KLF4, LAIR1, LAMB3, LDLR, LGALS12, LRRC70, MAFF, MAP3K8, MARCO, MCL1, MME, MREG, MTUS1, MXD1, MYC, MYEOV, MYO5A, NAMPT, NECAB1, NFIL3, NFKBIZ, NMB, NR1H3, NR4A2, PDXK, PEMT, PLA2G7, PMAIP1, PNPLA3, PPP1R15A, PROK2, PTGS2, RAB42, RAI1, RBP4, REEP1, RGS2, RIPOR2, RRM2, S100A12, S100A8, S100A9, S100P, SELE, SELL, SELPLG, SLC19A2, SLC1A4, SLC25A25, SLC25A37, SLC2A14, SLC2A3, SOCS3, SORL1, SPIDR, SPOCD1, SPP1, SRSF3, TF, THBD, THBS1, THRSP, TLN1, TMEM132A, TNC, TNFRSF11A, TREM2, TRIB1, TYMS, VAMP3, VNN2, ZFP36, ZNF385A, ZWINT, ZYX

Column: 41598_2024_70629_MOESM1_ESM.docx-1-Gene_symbol
Genes (285): ABCC6, ABHD17A, ACOX1, ADAM8, ADAMTS1, ADAMTS18, ADAMTS4, ADAMTSL3, ADGRE5, ALDOC, ALOX5, ALOX5AP, ANKDD1A, ANKRD37, APOBEC3A, AQP9, ARAP2, AREG, ARHGAP25, ARHGAP30, ARHGAP9, ARL4C, ATG101, ATP1A1, B4GALT6, BCL2A1, BHLHE40, BTG2, C11orf96, C16orf54, C1QB, C1orf162, C3AR1, C5AR1, CCL18, CCL2, CCL8, CCN1, CCN2, CCNL1, CCR1, CD14, CD300A, CD69, CD83, CDKN1A, CDKN2C, CEBPD, CH25H, CHP1, CIRBP, CLEC10A, CMTM2, COL5A3, CORO1A, CSF2RB, CSN1S1, CSRNP1, CTSC, CTSS, CX3CL1, CXCL2, CXCL8, CXCR1, CXCR2, CXCR4, CYTIP, DAAM1, DEFB132, DHDDS, DHFR, DHRS11, DNASE1L3, DOCK2, DSP, DUSP1, DUSP5, EGFL6, EGR1, EGR2, EGR3, EHBP1, EIF5, ELOVL6, EPB41L1, EVI2B, FAS, FASN, FAT1, FCER1G, FCGR2A, FCN1, FGFBP2, FGR, FKBP5, FMO1, FMO3, FMOD, FOLR2, FOS, FOSB, FOSL2, FPR1, FPR3, GADD45B, GCA, GLCCI1, GLYAT, GNG11, GPALPP1, GPLD1, GPR183, GPR65, GRK3, HACD2, HBEGF, HBQ1, HCK, HCLS1, HDGFL3, HEPN1, HOXA9, HOXC10, HOXC6, HOXC9, IER2, IER5, IL10RA, IL1B, IL6, IRF1, IRX5, ITGAM, ITGBL1, JAML, JUN, JUNB, KANK4, KLB, KLF2, KLF4, KLF6, KLRB1, LAMB3, LCP2, LDLR, LGALS12, LILRB2, LRRC34, LRRC70, LRRN3, LYVE1, MAFF, MAP3K8, MARCKSL1, MARCO, MCL1, MED11, MEST, MME, MNDA, MS4A4A, MSTO1, MT1F, MT1H, MXD1, MYC, MYEOV, MYO1F, MYOCD, NAMPT, NCF2, NCF4, NFIL3, NFKBIA, NFKBID, NFKBIZ, NMB, NPR3, NQO2, NR4A2, OSGIN2, P2RY13, PCDH7, PDE3B, PEMT, PER1, PHACTR3, PHLDA1, PHOSPHO2, PIK3CD, PIK3CG, PIM1, PLAAT3, PLGLB2, PLXNC1, PMAIP1, PNPLA3, PPP1R15A, PPP1R15B, PRDM1, PROK2, PTGDS, PTGS2, PTPN6, PTX3, RAI1, RARRES1, RASGEF1B, RASSF2, RASSF5, RBP4, RCSD1, REEP1, REL, RGS1, RGS16, RGS2, RGS3, RHOU, RIPOR2, RNF146, S100A12, S100A8, S100A9, S100P, SAA4, SELE, SELL, SELPLG, SEMA4D, SERTAD3, SETD6, SGK1, SIDT1, SLA, SLC19A2, SLC25A16, SLC25A25, SLC2A14, SLC2A3, SLC39A14, SLC4A1, SLC60A1, SLC7A10, SLCO2B1, SMAP2, SMCO4, SOCS3, SOD2, SORL1, SOX17, SPIDR, STC1, STEAP2, SYCP3, TAGAP, TBX5, TEAD2, TF, TFRC, THBD, THBS1, THEMIS2, THRSP, TIPARP, TLR1, TLR2, TLR8, TMEM176B, TNFAIP3, TNFSF13B, TREM1, TRIB1, TRIM58, TYROBP, USF1, VCAM1, VIPR1, VNN2, VSIG4, XG, ZBTB16, ZFP36, ZNF207

Column: 41598_2024_70629_MOESM1_ESM.docx-2-Gene_symbol
Genes (503): AASS, ABCC3, ABHD5, ACACA, ACACB, ACP5, ACSM5, ACSS2, ACSS3, ACVR1C, ADA2, ADAM12, ADAMTS15, ADAMTS4, ADAP2, ADH1B, ADH1C, ADHFE1, ADIRF, ADSS1, AFF2, AFG1L, AGT, AGTR1, AIF1, AKR1C1, AKR1C3, ALCAM, ALDH1L1, ALDH6A1, ALOX5AP, ALPK3, ANG, ANGPT2, ANKDD1A, ANLN, AOAH, AOX1, APOB, APOE, AQP9, ARHGEF26, ARPC1B, ARRB2, ARRDC4, ASAH1, ATP1A2, ATP1B1, AZGP1, B4GALT6, BCAT1, BCKDHB, BCL2A1, BGN, BIN2, BMP2K, BTK, C1QA, C1QB, C1QC, C1orf162, C1orf185, C3AR1, C5AR1, C6, CA3, CACNA2D1, CADM3, CALCRL, CALU, CCDC80, CCDC88A, CCL13, CCL18, CCL2, CCL22, CCL3, CCN2, CCND1, CCND2, CCNG2, CCR1, CCR5, CD14, CD163, CD180, CD209, CD248, CD28, CD300A, CD37, CD4, CD52, CD53, CD68, CD74, CD83, CD84, CD86, CD9, CDKN2B, CDKN2C, CES1, CFB, CFH, CHI3L1, CHI3L2, CHIT1, CHST11, CHST15, CIDEA, CISH, CLEC7A, CLIC6, CLU, CMKLR1, CNTFR, COL11A1, COL12A1, CORO1A, CORO1C, COTL1, COX14, CPVL, CR1, CRIP1, CRYAB, CSTA, CTHRC1, CTSB, CTSD, CTSH, CTSS, CTSZ, CXCL10, CXCL16, CXCL9, CXCR4, CYB561A3, CYP1B1, CYP27A1, CYTH4, CYTIP, DAPK2, DEPP1, DHRS9, DNASE2B, DOCK10, DOCK2, DOK2, ECHDC2, EDNRA, EGFL6, EGFLAM, EGR2, EIF4A2, EIF4EBP1, ELOVL6, EMB, EMP3, ENTPD1, EPB41L4B, EPDR1, ETFA, ETV6, EVI2A, F13A1, FABP3, FADS3, FAM13A, FAR2, FASN, FBP1, FCER1G, FCGR1A, FCGR2A, FCGR2B, FCGR2C, FCGR3A, FCGR3B, FCMR, FGFBP2, FGR, FILIP1L, FLNA, FMO2, FMOD, FN1, FOLR2, FPR1, FPR3, FRMD4B, FRZB, FYB1, GABRB2, GAS2L3, GASK1B, GFRA1, GLB1, GLIPR1, GLIPR2, GLUL, GNG2, GPAT3, GPD1L, GPLD1, GPR137B, GPR183, GPR34, GPR65, GPT2, GPX1, GRIN2B, GRN, GSDMB, GYS2, HADH, HAVCR2, HCK, HCLS1, HEXB, HLA-DPA1, HLA-DPB1, HLA-DQA1, HLA-DQB1, HLA-DRA, HLA-DRB1, HLF, HMOX1, HP, HPGDS, HSD11B1, HSPB8, HSPH1, HTR2B, HTRA1, ID2, IGFBP3, IGSF10, IGSF6, IL18, IL1RN, IL2RG, IL6, IQGAP2, IRF8, ITGAM, ITGAV, ITGAX, ITGB2, ITGB5, ITIH5, JAML, KCNAB2, KCNQ3, KCTD10, KIAA0930, KIF5B, KLHL31, KPNA2, KYNU, LAIR1, LAMB3, LAPTM5, LBP, LCP1, LCP2, LEP, LETMD1, LGALS9, LGALS9B, LGALS9C, LGI2, LGMN, LHCGR, LILRB2, LILRB4, LILRB5, LIN7A, LIPA, LMO3, LOX, LPIN1, LPXN, LRMDA, LST1, LY86, LYN, LYVE1, LYZ, MAMDC2, MAP1B, MAP3K5, MARCHF1, MATN2, MEDAG, MEGF9, MERTK, MFAP5, MID1, MILR1, MMP19, MMP7, MMP9, MN1, MNDA, MOCS1, MPEG1, MRAP, MRC1, MS4A14, MS4A4A, MS4A6A, MS4A6E, MS4A7, MSC, MSMO1, MSR1, MSTO1, MVP, MXRA5, MYO1F, MYO5A, NAALAD2, NABP1, NCEH1, NCF1, NCF2, NCF4, NCKAP1L, NET1, NEXN, NIPSNAP3A, NLN, NPL, NPR3, NQO1, NR4A3, NRCAM, NRIP1, NRP2, OLFM2, ORC2, ORMDL3, P2RX7, P2RY14, PALLD, PC, PCBP3, PCDH18, PCK1, PDK2, PDLIM1, PECR, PEMT, PER3, PFKFB3, PHF3, PHLPP1, PIK3CG, PILRA, PKD1L2, PKM, PKP2, PLA2G7, PLAC9, PLAUR, PLBD2, PLD3, PLEK, PLEKHO1, PLEKHO2, PLPP3, PLTP, PMEPA1, PPT1, PRG4, PRKAR2B, PRKCB, PTAFR, PTEN, PTGDS, PTPN3, PTPN6, PTPRC, PTPRJ, PTPRO, PXDC1, PYGM, RAB31, RAB5IF, RAB7B, RAC2, RANBP3L, RARRES1, RASL10B, RASSF2, RASSF4, RGS1, RGS10, RGS2, RGS3, RNASE6, RNASET2, S100A11, S100A4, S100A6, SAMHD1, SAMSN1, SAT1, SCARA3, SCIMP, SCIN, SCN9A, SELPLG, SEMA3C, SERPINB8, SERPINE1, SFRP2, SFRP4, SGK1, SGMS2, SH3BGRL3, SHTN1, SIK2, SLAMF7, SLAMF8, SLC16A7, SLC19A3, SLC27A2, SLC29A3, SLC2A4, SLC37A2, SLC4A4, SLC7A10, SLC7A7, SLCO2B1, SMAP2, SPAG17, SPI1, SPP1, SRPX, SRPX2, ST14, STK17A, STMN2, STOX1, STS, SULT1A1, SULT1A2, SYNC, SYNPO, TASL, TBXAS1, TCEA3, TENM4, TF, TFEC, TFRC, TGFB1, TGFBI, TGIF2-RAB5IF, THBS1, THY1, TIGAR, TIMP1, TLR1, TLR6, TLR7, TLR8, TM4SF19, TM7SF2, TMEM132C, TNC, TNFAIP3, TNFAIP6, TNFRSF11B, TNMD, TPM3, TRAM2, TRDN, TREM2, TTLL7, TTYH3, TUBB2A, TXN, TXNRD1, TYROBP, UCHL1, UTS2B, VAMP8, VCAN, VEGFD, VGLL3, VLDLR, VNN1, VSIG4, VSTM4, WNT2B, XYLT1, YWHAH, ZFAND5, ZYX

Column: 41598_2024_70629_MOESM1_ESM.docx-3-Gene_symbol
Genes (101): ACACB, ACLY, ACSS2, ACVR1C, ADAMTS4, ADH1B, AGT, ALOX5AP, ANG, ANKRD53, APOB, AQP7, AQP9, ATP1A2, BCL2A1, C1QB, C1orf162, C1orf185, C3AR1, C5AR1, C6, CCL18, CCL2, CCR1, CD14, CD300A, CD83, CDH23, CORO1A, CTSS, CXCR4, CYTIP, DOCK2, ECHDC1, EGR2, ELOVL6, EYA1, FAM13A, FCER1G, FCGR2A, FGR, FOLR2, FPR1, FPR3, GLUL, GPR183, GPR65, GPT2, GSDMB, HADH, HCK, HCLS1, IL6, ITGAM, JAML, LCP2, LGALS12, LILRB2, LYVE1, MNDA, MOCS1, MS4A4A, MYO1F, NCF2, NCF4, NEDD4L, PC, PDE3B, PFKFB3, PIK3CG, PKD1L2, PKP2, PTGDS, PTPN3, PTPN6, PTPRQ, PYGM, RARRES1, RASSF2, RGS1, RGS2, SC5D, SELPLG, SGK1, SLC27A2, SLC2A4, SLC4A4, SLC6A8, SLCO2B1, SMAP2, STOX1, TF, TFRC, THBS1, TLR1, TLR8, TMEM132C, TNFAIP3, TYROBP, VSIG4, VSTM4
